Paper: PMC9523360
Source: Rummagene, which extracts columns of genes from supplementary tables. Genes are given as human symbols even where the study used another organism, and not in the table's order.

Column: DataSheet_1.xlsx-telomere_related_genes_in_paper-1_telomere_related_genes
Caption: 769-P was set to 2, and the true value was more than 2 ( **Supplementary File**)  Click here for additional data file
Genes (2056): NOS3, DTYMK, UTRN, RBBP8, BCKDK, CENPF, SMC5, PRKD1, PPP2R1A, MCRS1, NSMCE3, TXNIP, RAD54B, TFE3, RELA, MRTO4, TFAM, KASH5, RINT1, YBX3, GAS2L1, LEO1, PCSK9, NOP9, PRDX3, PTPN23, FRG1, NADK, CCT4, TRMT1, PHF1, RPL26, DMD, SNRPD1, PHPT1, TOP3B, RFC2, RHBDL1, ASH2L, CCDC43, H3C3, HDAC1, XRN1, PAGE2, H4C5, FBXO21, SULT1C2, RCC1, ANKLE1, IDH3A, CCNL2, CRYM, SMARCA5, MAX, HMG20B, CDK2, FANCG, ENO2, ESR1, SCRN2, ANGPT4, RPAIN, SERPINB12, RAD51, USP8, TRIM15, NAT16, RELB, RUNX2, UBE2M, PRPSAP2, ATAD2, POLR1A, STN1, HELB, RRM1, PHYKPL, SP140, DNAJC3, DIP2C, PEBP1, SMARCE1, ATRIP, NR2C1, NFAT5, MACROH2A1, RAD51D, LRWD1, LRRC25, ATP2B1, ARHGAP42, EIF3G, MXI1, TDRD1, PRDX1, FOXL2, TDRD10, NEK7, POMT1, BRCA1, KMT5C, ATP5PO, CDK5, PDGFRA, OXCT1, ATF6, LGALSL, CSNK2B, PIGN, CABP4, C1QBP, MAP2K3, RAB29, DHX36, DNAJB11, DLST, MTREX, SNF8, CCT3, TSPYL4, PAFAH1B1, CLSPN, MECOM, IWS1, AKR7A3, JSRP1, SAP30, KDM4C, ZNF497, H1-1, ARHGEF28, THOC2, TUBB4A, PIPOX, PKMYT1, TNFRSF6B, CDK1, ATAD5, RPL31, ERMP1, ARHGAP12, GSPT1, MARCKS, MAPKAPK5, LRRK1, RPS16, YTHDF2, TFRC, MARK3, FXN, NCBP2L, RNF4, RAD51C, CSNK1D, TRMT5, MACROH2A2, TSPY4, DNMT1, CHEK1, TSPYL2, ARRDC3, MALT1, KCTD17, ACY1, TRIP13, CSNK1G2, SLC6A12, MYEF2, ARID4B, PFKL, HAGHL, CTNNA1, NANS, MCPH1, ASF1B, CCNQ, UROS, ARPC5, PRKD3, GTF2B, ATF7, DOCK2, IDH1, TRIM7, RB1, SHMT1, CPPED1, THRAP3, EWSR1, RABGEF1, BHLHE40, FOSL1, RAPGEF3, PSMD11, TNKS2, ARL4C, RBBP4, H4C1, CSNK1E, ELOVL7, ISYNA1, H3C7, NR1H3, C1D, UBE2R2, FOXO6, FOXD4, MED13L, RABL2A, TUBB, H2AC16, SIRT2, RAD52, HNRNPCL1, SOCS1, PC, PCMT1, ACD, RARRES2, HHAT, AKT1, TSEN54, HSP90B1, ARHGAP21, RAB32, CABP1, ARL4D, GATA1, PIK3C3, RABL2B, DHX34, CYFIP1, ANXA4, GMNN, FANCD2, DDX39B, REV1, BDKRB2, ERCC4, PCBP1, CEBPB, ZMIZ1, NEK2, XRCC3, CCNC, TTI2, ST6GAL1, RAD21L1, PYM1, PCK1, PARM1, RPS4X, APEH, ARHGDIA, POLR1C, MAP4, CDK17, CDC23, NME4, RCOR1, MAGOHB, RMI1, POLA1, RFC5, GPA33, MXD1, JAK2, LPIN3, SLX4IP, CHEK2, CPNE3, UBE2A, LYPLA1, RPS4Y1, CRYGS, POLR2G, SEC61A1, BUD23, DNAJC6, CCT7, TP73, BAZ2A, SIGMAR1, SERPINH1, GAMT, FOXN2, STAG1, SMARCA2, NUDC, MZF1, PPM1D, CCNT2, AFAP1L2, MAT2B, USP20, DDX23, PABPC4, CARS1, POLD3, PDXK, FANCA, ARID3A, RPS6, LEMD2, OLA1, SYNE2, FPGS, CDKN2B, HIP1, MITF, TFEC, RTF1, HUS1, KAT2B, INO80, ZKSCAN4, NFRKB, DOLPP1, MAPK1, PIF1, PSMD13, POU5F1, STAT3, RGS3, LSM7, PPP1R7, BOD1L1, MEN1, CDC20, KHSRP, KLF7, RFPL3, VAMP1, RBL2, TFAP4, PLCH1, HMG20A, CSTF2, ARHGEF18, TDRD6, FOXO4, TUBB8, SNAI1, CSNK2A2, RAVER1, RPS17, PAK5, NLRP2, EDC3, EFTUD2, CEP85, PSMB8, GTF2A1, GRPEL1, RPL10, CDK8, DHX9, H4C16, TSPYL1, ANP32E, SMG6, ZBTB9, ATP2A2, POLM, HMGB1, GATA6, TBCA, VRK2, CHAF1B, COQ8B, RPA1, NT5DC2, MSH5, FEN1, PPM1K, EPHA6, PKIB, PSMD12, GAK, MYF5, SCYL1, LSG1, CDK16, ATRX, RBFA, H3C8, RPS4Y2, RPS18, GREM1, WDR5, HDAC8, GATA5, PCNT, MACF1, TRIP10, ABCC6, PLCB3, MOV10L1, PABPC1L2B, RPN2, MYB, APOBEC3F, VRK3, USF2, ACAD10, MET, NAMPT, KLF12, SCGB1C1, BLM, TRIM23, TOP1, REV3L, USP18, IVD, KMT5B, TRPS1, ALDH3A1, UBTF, RPS14, TUBE1, RRAGC, GABRB3, PSMA7, UEVLD, NIPBL, CMPK1, YY1, POLR1B, CTTN, HMGA2, API5, SLX1A, VPS25, TMEM109, BET1L, RAD18, ACLY, PPM1G, SETX, MAPK8, BARD1, ASS1, PLCB2, SH3BP1, DOT1L, DHX15, SMARCC1, EIF4B, NOL12, CCNB1, MYO1C, TUBB2B, DNMT3A, PGLS, PDAP1, PSPH, DNAJC8, ARMC6, ERCC1, CCNT1, DLG4, TSPY10, SNRPA1, E2F1, WT1, E2F4, NR2F6, SH3GL2, LMNB1, TCHHL1, TINF2, RPL23A, CAPRIN1, RSBN1L, PDS5B, PEX5, AHCYL2, ERCC3, SP3, HIP1R, MOV10, PRPF31, STX10, SLC25A33, FANCI, RFC1, MRM2, SENP7, PGD, MRE11, MSH6, NR2F1, MSH3, EPHA4, TEP1, RBL1, FANCM, LRIF1, MPHOSPH6, PHF20L1, PHLPP2, UPF1, PGRMC1, GBE1, ACTR5, GDAP1, FANCL, ERCC2, ABCC2, PPP1CC, DHX35, H3-3A, IRS4, DPYSL3, KIFBP, IFITM1, EIF5A2, MED13, TTBK2, LARP7, ENAH, TOX4, RPS27A, FBP1, ELOVL4, ROCK1, CFL1, MED12, SUV39H2, SNCG, RNF10, ATAD2B, LIG1, HDAC3, AHNAK, IRAK1, RB1CC1, E2F5, SRRM2, NTRK1, SLC7A13, RUVBL2, RPL26L1, CSE1L, NEK6, STAG2, DNMT3B, HMGA1, RTN4, PNMT, XRCC4, TBX2, TDRKH, SIMC1, SLTM, SIRPD, CBX3, FOXD2, NFKB1, FKBP8, MCM6, GPATCH8, TBL1X, HSPA4, TNPO3, DDB1, CRK, BET1, RIC8A, BAIAP2L1, XRCC5, MRPL34, FOXN4, ACP1, RAB6A, SULT4A1, ABCF1, AASDHPPT, TUBB1, HIF1A, RAP1GDS1, ZC3H13, DDX39A, POLR1E, ETV4, CDKL2, GATA4, PRKAR2B, CSNK2A1, NAA11, SLC25A19, ZC3HAV1L, HOXA3, HDAC2, SKIC8, FKBP5, KLF17, ACTR8, SF1, BZW1, NFATC1, NLGN4X, ADA, RPLP1, CERK, TMPRSS13, RPL23, UBA1, ATN1, C19orf53, HDAC9, CSNK1G3, NABP2, IQSEC3, DOK2, SMG5, MAP3K5, TP53BP1, SNX22, MTF2, RMI2, EIF3J, LRRC59, POLE2, PPP2CA, CEP164, PSMB5, PASK, TRIM16, POLE3, TERF1, FGFR3, CSNK1A1, RBBP9, TEN1, SPA17, CCT5, DNAJC11, AASS, TNKS, EFCAB9, ARF6, CLIC1, TPR, MADD, EPB41L1, SNRNP40, ADPRH, ATP1A1, BRD2, ARHGAP9, FOXK2, LRSAM1, PPP1R17, KDM1A, PAX5, WHR1, VIRMA, UPF3A, ABCC3, CTSC, RPA2, THOC3, HMGN1, MTA1, PRIM1, FOXK1, NFATC2, HMGB2, SEC63, TSPYL5, POLDIP3, YWHAG, FBH1, ARRDC2, DHX33, APEX1, HLCS, ZNF281, KPNB1, GATA3, FOS, RTN3, FAM131B, PSKH2, UBXN1, APAF1, DNAJC9, FKBP6, ZBTB16, MAPK14, SAP30L, SIRT1, SRP14, DDX50, VCP, KLF6, HLTF, RAD17, ARPP21, CARM1, NR2C2, ISCA1, PPP1R1B, SUPT16H, OPHN1, CHD8, CALD1, H4C2, RBMY1A1, ARF1, SAP30BP, ARPC5L, WARS1, TFPT, RPAP3, PNPO, NUP98, CALM1, TMSB10, DDX5, TEX13A, BAG3, H2BC1, TAF15, RECQL, NUP107, GPS1, KCNS3, RPS6KA4, RUVBL1, SP1, PSMD6, ARHGAP23, EIF2B3, RPL13, YWHAZ, PLK1, ATP5PB, H3C1, FLCN, TSPY2, CDCA8, C9orf78, PMS2, RPL34, HNRNPA2B1, NOL3, EID3, RAB10, UAP1, HNRNPA0, DLAT, CCT6A, APPL2, PMS1, INO80B, PIK3R4, CCDC32, GRHL2, RPS27L, MED14, HNF4A, TENM3, EEFSEC, CTNNB1, EIF5, TDP1, SETDB1, TPT1, NAA30, NHEJ1, TFAP2C, HDGF, SIRT6, CDK15, TTI1, TOMM34, LDHA, GAGE5, RHBDL2, EVL, WRN, PLCD4, HSP90AB1, PALB2, CSNK1A1L, GPR52, CDC27, XRCC6, CAMKV, RPL10A, FOSB, CNST, FAAP100, HEXIM1, CHMP7, SEC16A, ISCA2, AP2A2, FOXJ2, MBD3, TAF9, MAPK15, PRDX4, CLPB, RAD1, GFPT2, HYOU1, H2AX, SHFL, G3BP1, SDHA, AR, DPP3, PDCD2, VPS36, USP39, TOP2A, NIPSNAP1, MAP2K7, CDC25A, H3C2, SLC25A36, HMGN3, ANOS1, PA2G4, SIRT4, YES1, CCM2, TMED10, SF3B4, HDAC7, NACA, PDK4, DCTN2, XPO1, JUNB, PUS7, IGF2BP1, EEF1D, NCBP2, DCLRE1A, DDX1, RNF20, STRADA, SFR1, CYLC2, MYF6, SLC7A9, SOX5, GIGYF2, RNF8, HHATL, C12orf43, CALML4, MLX, TXNDC17, ETV1, POLR2E, USP33, ORC4, GAP43, PDLIM2, VPS18, ZMIZ2, STUB1, ZFP36L1, CNOT12, PRPF19, PTPN5, LPIN1, POLD2, FBXO22, TDRD12, PLCH2, NVL, PHAX, DHX38, MAP3K4, HMGN2, PNKD, H4C9, HMOX1, FAM50A, UPF2, SGO1, RAD50, BUB3, ARF3, NXNL1, MYH10, UTY, NABP1, BRIP1, DUT, XRCC2, KEAP1, H4C3, PSMC3, UPF3B, FANCC, PINX1, TEAD4, POC1A, GNE, CASP7, SND1, PLCB4, PCNP, CBX5, SP140L, ABCC4, KCTD15, CORO1B, GLI1, ARL11, KMT2D, RAP1A, SUPT5H, BRSK2, TRAPPC2, LRRC41, KMT2B, LAGE3, SRSF9, EIF4A2, CALML6, ESR2, SMU1, DYDC2, OR2H1, KSR2, IP6K3, RGMA, NUDCD2, TEAD1, PSMD10, PIK3CB, CTAG1A, ORC6, OSBPL11, DHFR, NCBP1, KDM4B, TAF2, RPS23, ALDOA, MACROD2, PIGK, FOXP2, ZBTB48, KLF2, BRMS1L, DNTT, DKC1, PARP3, TSG101, NFKB2, MCM2, TMSB4Y, IGF2BP3, DHDDS, TREX1, EIF5B, DARS1, ATP5F1A, ANKMY2, APLF, RAC1, ABCC9, DUSP11, MAPK12, PRIM2, FH, NR5A1, DCK, CLIC3, TAGLN, DDX17, MYCN, ECT2, CCNA2, FOXJ3, TUBB4B, COTL1, CKB, CREBBP, CSNK1G1, PLCB1, CCT2, DNA2, TSPY1, HINT2, PFKP, HMGN5, REL, CDC45, ACTB, DCX, NAA10, REM2, TRAPPC2B, ZNF140, H4C11, HSPH1, POR, ZSWIM7, LONP1, S100P, JUND, RPLP2, HP1BP3, SENP5, PRDX6, NEK4, ARHGAP45, PDCD6, RNF113A, ABCB7, FES, BRMS1, FOXJ1, LRCH2, NAA15, POLR2B, RPRD1B, PKM, CGGBP1, HMGN4, RAD54L, POLE4, IPO5, ADA2, PACSIN1, FOXM1, PSME3, AMPD2, DBNDD1, TKT, MYC, GAPVD1, RAB7A, TOR1AIP1, TEX2, CTC1, SUMO2, PLCE1, H3C6, PTMS, IGF2BP2, TUBB3, HNRNPC, NASP, HNRNPD, ETAA1, SEC24B, TCEA1, IRF1, RACGAP1, PRX, ZC3H18, ALYREF, NELFB, PLCZ1, PIK3C2B, PRMT1, ZMYM2, GLDC, ZNF414, RPS21, GNL1, TGFBRAP1, CDC20B, RRAS2, PABIR1, PRMT2, INCENP, PHYHD1, CRYBB1, TNNC2, ARRB1, CSTF2T, SARNP, RAB5C, ALDH1A1, RBBP5, PPME1, CCNE2, ARID4A, ANAPC1, VAMP5, LSM11, AIMP2, ARF5, TEAD3, ELP1, PPM1N, MED18, PGM2, MRPS11, PAXIP1, SMARCA4, PSMD5, H4C12, EPHX2, CAMK2A, MDN1, KLF1, LYAR, SENP6, ATR, LGALS7, REPIN1, MYO10, ROCK2, EDN2, RPS28, TCEAL7, CHMP4A, RAB1B, RBM8A, SNRPE, PAICS, WDHD1, CLASRP, RPL36, SMC3, SEM1, ABCB6, DBF4B, PDK2, TBX1, PNKP, MEI1, RABIF, RAD51B, TRAP1, SP110, ABCC1, DHX40, RPS19, PIAS3, MSN, RPL21, TSPY8, PRPF4, RAB38, USF1, NAP1L1, RGS14, KDM6A, TSR1, SPO11, RAD51AP1, GNL3, RPL27, PAF1, TSSC4, CNOT2, GNL3L, ZGRF1, THG1L, TCP1, PRKCSH, RAD23B, H3-4, USP21, H3C11, HMGB3, ZSCAN4, WFS1, DCLRE1B, AIFM1, SLC7A7, WIPI2, YWHAE, DNAJA2, SKP1, ACTR2, GTF3C3, LRRIQ4, SENP2, KCTD16, CALM2, NSUN2, CHTF18, SUN1, SMARCA1, PLCG1, DBNL, RPS8, PFDN1, SLC7A10, PARP4, MORC3, CHMP4B, CDK19, CALM3, SETD1B, SYAP1, IDO1, TUBB6, POLH, MLH3, HNRNPM, TWF2, TDRD9, TRAPPC4, TOP3A, CTAG2, RING1, DDX3X, UBR5, MARF1, ZBTB44, PIAS2, PEA15, RNF2, CAMK2G, CKAP4, LCP2, RTCB, TTBK1, USP7, CENPO, CCAR2, TEAD2, ARHGAP10, ARRDC4, PRKD2, PRKAR2A, DHFR2, YTHDF1, DAW1, UFSP2, ARID1A, PSMB6, DNAJA1, CDC25B, H4C6, HSPA6, ATP6V1A, PPP1CB, CHTF8, AHR, ARRDC1, CTBP1, PKLR, MECP2, DLG2, BANP, ARPC2, LRRN1, RBX1, CACYBP, SOAT1, FOXO3, RPL27A, TNIP2, MPG, COP1, ABCC8, CHD5, CCDC137, SULT1B1, SSB, NUCLEOLIN, GMPS, LRATD2, ASNS, ENSA, ETS2, FOXP1, PAPSS1, SYNCRIP, MASTL, UBTFL1, REEP5, TLN2, SLX4, TRPC5, RTL6, RPS2, MCM4, KARS1, KLF4, NUMA1, CPSF4, RIDA, LSM8, PTGES3, AKIRIN1, SNRNP70, NEFL, NOP10, TOP2B, NUFIP1, PROSER2, KPNA2, SLC3A2, KMT2A, AARSD1, S100A8, SUV39H1, VAMP2, NCDN, RECQL4, MAP3K3, BCL11A, MAP3K2, RPS7, RAD21, GATAD2B, NSMCE1, KLF3, RPS27, ZNF451, OSBPL9, CHFR, PIK3C2G, GSS, DRC4, H4C4, ABCD1, ACTR3B, C1orf35, PTGES3L-AARSD1, TAL1, CALML3, DHX16, DSCC1, AMPD1, SNRPB, PITX1, RECQL5, EHMT1, CCNE1, SPHK2, CAMK1D, FOXP4, DMAP1, TRIM28, CAMK1, ZMYND11, DNAJB1, PIK3CA, EPS8L1, ETHE1, JUN, HABP4, RPP25, MAP4K3, CACNA1B, PIAS1, IL1RN, DAXX, RBBP7, CCDC9, STX6, PRPF38A, PIK3CG, PPP2CB, CHN2, UCHL1, H3C4, MMS19, TPRKB, NAIF1, CHN1, SMG1, ZNF837, ARL4A, POLD1, ISG15, PHLPP1, SLC7A5, NAGS, BMP7, LIG4, H4C8, DUSP10, TFIP11, LRCH3, CHAMP1, YTHDF3, GDAP1L1, OCM2, BABAM1, AMPD3, CPNE2, BCAP31, AKAP8, DCLRE1C, RPS20, SMAD3, SET, SOD2, APPL1, SETD1A, CABP2, RALGAPA1, AHCYL1, PALM, PAXBP1, CYP2E1, SORL1, SART3, MCM5, ELOVL5, WDR31, MUTYH, PARK7, NDOR1, CHD7, NR2F2, PIM2, HSPA4L, TELO2, ETFA, BACC1, POMT2, GEN1, ZNF208, RAB35, E2F2, HDGFL3, EZH1, CDK10, TERF2, TP53RK, ABCC11, ANP32B, H4C15, PSMA1, GATA2, RTEL1, CDKN1A, HNRNPU, PDS5A, YY2, CREB5, CCNL1, NSFL1C, MYOCD, MORC4, RAB9B, CEBPA, RRAGA, FAAP24, ORC3, EP300, ATXN2L, ACTN1, NUDT18, USP9X, IFRD2, KLHDC4, FUS, ARHGAP26, NSMCE2, DDX3Y, NAT10, PURA, HEXIM2, MAD1L1, RNF7, SYNE1, LASP1, CD7, GANAB, KLF15, SNRPD3, SSRP1, PLOD2, VRK1, DDX46, POLL, RYK, RPL12, PDK3, PIK3CD, RRP8, SLC7A11, HOXA7, PPM1E, XBP1, STX8, LRRC18, ANXA5, ACYP2, CHMP4C, TRIM47, TBCD, TNIK, CASK, UBE2I, RHBDL3, FLI1, GET4, XRN2, RAD9A, ACTR3C, DAP3, SFPQ, MAJIN, WDR82, SMARCAL1, STK26, SUZ12, CNPPD1, FGFR4, RPS6KB2, SMC6, DHX8, FOXR1, SBDS, TUBB2A, AK1, ARF4, CAND1, SNW1, SHQ1, CBFB, USP50, STK16, ATG16L1, RBKS, PARL, KIAA1191, NEK8, E2F3, ANXA1, H2BC3, ATF2, AURKA, CDK12, PABPC1L2A, THOC5, FANCE, PLCL1, PRMT5, POLE, RPS6KA5, CDK11A, TDRD3, PAX8, PLCD3, S100A7, COCH, GMDS, INO80E, NDC80, FOXH1, U2AF1L4, E2F6, ADISSP, XRCC1, HMBOX1, BNIP1, ORC2, TDRD5, FXR2, NEXMIF, PRKCQ, VGLL4, PLOD1, TADA1, NRIP1, DDX21, PAFAH1B3, SRM, PLAT, TREX2, NHP2, KLF8, TNIP3, SMC1A, TERB1, IKZF1, SEC61A2, CHMP2B, ARHGAP20, EFCAB7, HAT1, ZNF790, ZNF32, DST, ERCC5, ETS1, RPS10, ABCC12, PBRM1, FBL, SUMO1, CBX1, NAF1, REST, EIF2AK4, RPS11, ELAVL1, XAGE2, CMTR1, POC1B, FABP2, GLI2, ZNHIT3, PML, EIF4A1, INO80C, PLCG2, SYDE1, PCNA, AARS1, PRMT3, OSGEP, CFTR, PEPD, ZNF148, TF, LRRC63, ACOT7, SDF2L1, MICA, H4C14, EZH2, NBN, DPY30, PIK3C2A, RPN1, ATP2B3, YWHAQ, ZEB2, GRWD1, ELOVL2, C1orf174, PLCL2, EIF5A, WDR38, LEMD3, CDC16, FOXN3, WRAP53, TSPYL6, PI4K2B, SAE1, SRSF6, CDK18, COG3, HIC1, BRCA2, LANCL2, RPA3, MCM3AP, MRPL49, TCF7L2, RAB9A, PRPS1L1, PTPRG, MAZ, ATF1, HCLS1, AKR1A1, AHSA1, SP100, ARRDC5, LTA4H, UIMC1, FOSL2, MAP4K2, ZNF703, VPS54, CIRBP, DBN1, ANXA8L1, MUS81, PARP2, TBC1D15, TNPO2, ILKAP, ABCC5, NAA20, OSGEPL1, EIF4H, TBX15, EME1, MVK, BIN2, TBC1D10A, USP22, DNPH1, TMX1, THOC6, RIF1, NSMCE4A, RBM15B, TMEM201, RNF222, RRAGD, KDM4A, HNRNPK, KIF4A, GPATCH4, HSPA1A, NCAPD3, PAK4, POLR2D, SEPHS2, PRMT6, PSMB11, STING1, NAA35, PRKDC, VDR, STOML2, SCLY, CDC73, PCP4, JAZF1, BCL7B, POLR2I, DMC1, CTCF, RBM14, AAR2, FERMT3, TALDO1, GTF2A2, ORC5, HAGH, SYK, YWHAB, DHX37, SMG7, ACAT2, RNASEH2A, USP15, PACSIN2, GNMT, PPP2R1B, LRCH1, FOXO1, RRAGB, CDK20, PSMD8, NPM1, TDRD7, WRNIP1, MAPK3, ATP5F1B, TOPBP1, SLC25A5, FRAT2, MKI67, G3BP2, UBE2B, POT1, ESRRA, ASF1A, ARV1, CTCFL, CDK11B, ZNF827, WDR5B, ADK, GLG1, ADSS1, HDGFL2, LIG3, ZCCHC7, SMARCC2, EMD, YRDC, MYOG, DDX24, PLCD1, SLC7A6, BMP2K, CSRP1, OGG1, PES1, CDK9, ISG20, RYR2, TBPL1, MCM3, DDX19B, KIF13B, IPO13, RPS10-NUDT3, PSAT1, DYDC1, PSMC4, HSP90AA1, CTDP1, PIAS4, NOSIP, TFAP2A, ITGAX, PDCD4, MLH1, AARS2, RBM33, PRMT7, H2AC1, RHPN1, VPS28, TRIM22, GINS3, BASP1, TERT, ELOVL3, TARDBP, DNAJA4, NONO, ADSS2, THOC7, TERF2IP, FHL1, TCF7, KLF9, RNF40, GSTZ1, ZGPAT, CALML5, AURKB, NFX1, PRKCB, MYOM2, TEX13B, SIN3A, CPSF6, IPO8, ATM, FANCF, LCK, DHX32, MAST1, ILF3, THEMIS2, RFC3, RAB7B, LGALS1, ASPG, ORC1, ARID3B, SUDS3, MSH4, ANXA2, GAR1, MCM7, PABPC1, ARHGAP27, HMMR, USP2, EIF4A3, LPIN2, KDM6B, RACK1, KLF5, WEE1, SENP3, NUDT21, TNIP1, SUN2, MSH2, DEK, SRC, MCCC2, POLD4, SLC39A10, CAMK1G, ARHGAP15, GPATCH1, KAT2A, KRT10, EDF1, SIN3B, DQX1, LRATD1, CSTF3, UBXN2B, MDH1, ATG16L2, PPP6R3, MAGEA4, GMIP, PPP1R2, STIP1, WDR4, MYH9, EXOSC6, PTMA, ELOVL6, UGDH, ARL14, CEP131, PARP1, CERS1, PGS1, KMT2C, RPSA, TP53, MPND, FUBP1, ELOVL1, MT3, SRSF11, NOC4L, EPAS1, FOXN1, CDK14, HDAC4, ARHGAP35, FKBP3, PGM1, TLN1, GCSH, TERB2, LRR1, LDHB, PNCK, PITRM1, ALDH2, PRPSAP1, RPRD1A, TNNC1, H4C13, PIR, CNOT4, RPS15A, FARSA, FZR1, CLK3, PDK1, KHDRBS1, HNRNPA1, SH3YL1, ZNHIT6, HNMT, YBX1, EFCAB3, OPA1, AZGP1, STAT5A, HK1, GPKOW, HAAO, TFEB, CCT8, NCAPG, AHCY, FOXF2, ARL5B, PDE1B, PPP1CA, EGR1, CDC37, OTUB1, SLF1, IQCH, PIN1, SLC25A6, DUSP22, AIPL1, MAP7, FANCB, AKR1B10, VAMP3, MT1X, RASGEF1C, PAGE5, ACTR3, PHGDH, H3C10, TCOF1, LGMN, MED31, ANAPC7, PPP6C, TFAP2B, GAPDH, FOXP3, HGD, SIRT5, SIRT3, IVL, ABRAXAS1, VAMP4, PPM1F, AMPH, DARS2, POLA2, SYDE2, SENP1, PYCR3, PACSIN3, CTAG1B, VPS39, DMPK, ANAPC4, RPL19, NFE2L3, TAGLN2, SLC7A8, SERBP1, AVPR1B, MBD2, MED12L, MIS18BP1, HSD17B10, RPL17, ERH, PPP1R10, ZFP42, MAP3K1, PSMA2, PSKH1, ILF2, VAMP8, HRG, SETSIP, UBE2D3, UGP2, PRPS2, PRDM16, HELZ, NUDT14, DSG2, UAP1L1, CFAP58, PRP4K, ALPL, SWI5, EXO1, MDC1, PPARG, OGFR, TPI1, BCCIP, SUMO3, SMCHD1, DOC2B, ABCC10, RHPN2, LRRC40, RCC2, PSMA8, PRPS1, RPAP1, THOC1, MPZL1, CDK13, RFC4, GIGYF1

Column: DataSheet_1.xlsx-telomere_related_genes_in_paper-2_different_expression_telomere_related_genes
Caption: 769-P was set to 2, and the true value was more than 2 ( **Supplementary File**)  Click here for additional data file
Genes (349): PKIB, AZGP1, SLC6A12, RPL13, HCLS1, FHL1, GLDC, AURKB, PPP1R1B, SLC7A10, PRKD1, KMT5C, PCK1, ADA, SLC7A13, CDKL2, CDCA8, AFAP1L2, ACLY, NFKB2, ARL11, CHFR, EIF4A1, TRIP13, FLI1, LPIN3, SH3GL2, LGALS1, SGO1, OPHN1, PKMYT1, HMOX1, PARM1, TMSB4Y, ARHGAP26, PIM2, CAMK1D, ADK, KIF4A, GRHL2, TDRD5, GMIP, DLG2, TNIP1, RPL10, MET, PSMB8, LIG1, KAT2A, CEBPB, LRRC25, POLE2, WDR38, APEH, HIF1A, SNRNP70, CCNE2, MEI1, PCP4, RACK1, ITGAX, PDXK, TERT, GATA4, ETS1, PRKAR2B, TSPYL2, NDC80, DUSP10, POU5F1, MAPK15, EPHA6, TRIM22, RAD54L, ACY1, TLN2, TRIM15, E2F1, RPS19, FANCI, CLIC3, AKR7A3, CHN2, OGFR, FANCA, ALDOA, MT3, GATA2, TMPRSS13, TUBB2B, PIK3C2G, FOXJ3, CRYM, OXCT1, FOXJ1, NOL3, HSPA6, LCK, NEK2, SNX22, IPO13, FOXF2, INO80E, KLF5, ISG15, TRMT1, HOXA7, TDRD9, TSPYL4, CCM2, GAP43, PHGDH, ABCB6, PLOD2, PRMT6, BLM, CRYBB1, PDE1B, RTEL1, MSH4, ABCC3, CALML3, TNNC1, THOC6, PEBP1, USP2, EPS8L1, DNAJC11, PPM1N, IRF1, KLF8, RPS2, CDC45, PHYKPL, RPS20, CRYGS, BRCA2, CSNK1E, FBP1, PIK3CG, LRRC41, DDX39B, PRKCQ, TUBB6, RPL36, SYNE2, PML, E2F2, ARHGAP15, XRCC2, ANXA4, INO80B, MYB, INO80C, HMGN5, ETV4, TAL1, TDRD10, SORL1, ORC6, NR1H3, ELOVL2, DOC2B, TDRD1, CDKN2B, EVL, CEBPA, ARL4C, TREX2, TDRD6, LDHA, NEK6, FBXO21, WT1, IDO1, LDHB, PLAT, ERMP1, TNIP3, ARHGAP42, RAD51AP1, TF, MARCKS, TFAP2B, EZH2, CDC20B, PHYHD1, GAPDH, TFAP2A, NFE2L3, RFC2, RAB29, PNMT, TOP2A, CERS1, MYO10, HMMR, APOBEC3F, ST6GAL1, NTRK1, PC, BIN2, CHTF18, SAP30, RUNX2, GPA33, SOD2, ARRDC2, EME1, PITX1, ABCD1, XRCC3, ISG20, PLK1, PLCB2, PPM1F, PLOD1, GATA5, DOK2, ATAD5, ATG16L2, MAPK12, NABP1, RAB7B, IGF2BP2, LRRK1, FOXD4, TFAP2C, BMP7, ATP1A1, U2AF1L4, KSR2, BRSK2, TUBB3, ASS1, TRIM7, ELOVL3, SP140, FERMT3, FOXM1, CD7, RGS14, MYCN, DNA2, PIF1, PEPD, CLASRP, ARHGAP9, DNAJC6, SERPINH1, PROSER2, MECOM, AKIRIN1, MYH10, BRIP1, UCHL1, ZC3HAV1L, TMSB10, THEMIS2, NCAPG, PRDX4, SLC25A5, CENPF, DOCK2, ARL4D, PRDM16, IVL, NOL12, PALM, RAPGEF3, CREB5, PPM1K, SPHK2, ARRDC5, LRRN1, ENO2, LMNB1, ZGRF1, EPHX2, ANKLE1, VAMP1, MYC, IKZF1, CHEK2, ANXA1, FOXP3, DDX39A, S100A8, JSRP1, CCNL2, KIF13B, NFATC2, ARL4A, LPIN2, YBX3, RARRES2, VDR, AVPR1B, AMPH, IGF2BP3, CDC20, IQCH, CCNA2, BCL11A, SLC7A11, VAMP5, CDK18, SLC7A9, DSCC1, GREM1, ANOS1, TP73, SLC25A33, NLRP2, PPM1E, TSPYL5, RAD51, ATP6V1A, HRG, GMDS, PNCK, MOV10L1, PSAT1, PLCB4, TBX15, RELB, PIPOX, LCP2, PDK1, SH3BP1, CLSPN, DPYSL3, GATA3, MKI67, SLC7A8, PDGFRA, SLC7A7, ASF1B, PLCL1, PFKP, RAD54B, RPS14, EXO1, BACC1, MSH5, BDKRB2, ARHGAP45, RPS8, MCM5

Column: DataSheet_1.xlsx-telomere_related_genes_in_paper-3_Discovery_TCGA_cohort_Univariate_Cox_sigficant_genes
Caption: 769-P was set to 2, and the true value was more than 2 ( **Supplementary File**)  Click here for additional data file
Genes (47): AVPR1B, ATP6V1A, GREM1, TSPYL4, IQCH, KIF13B, PRMT6, RPL13, PFKP, SAP30, CCM2, PLOD1, SYNE2, GAPDH, RPS2, ACLY, NEK6, CDKL2, PARM1, ERMP1, RPS20, UCHL1, ISG15, PLCL1, RPS19, NR1H3, HOXA7, SORL1, ELOVL3, PRKCQ, RPL36, ARHGAP42, ABCD1, AKIRIN1, TNIP1, RFC2, TRIM15, TMSB10, TUBB2B, DNAJC6, PDGFRA, OPHN1, PRKD1, ATP1A1, RARRES2, DNAJC11, ZC3HAV1L

Column: DataSheet_1.xlsx-telomere_related_genes_in_paper-4_Discovery_TCGA_cohort_Lasso_anlaysis_significant_genes
Caption: 769-P was set to 2, and the true value was more than 2 ( **Supplementary File**)  Click here for additional data file
Genes (19): ISG15, RPL13, PDGFRA, SAP30, NR1H3, RFC2, ACLY, PLCL1, TRIM15, PARM1, TUBB2B, ABCD1, NEK6, CCM2, PRKCQ, ELOVL3, ATP1A1, CDKL2, UCHL1

Column: DataSheet_1.xlsx-telomere_related_genes_in_paper-5_Discovery_TCGA_cohort_Multivariate_Cox_sigficant_genes; fimmu-13-975057.nxml--Genes
Caption: 769-P was set to 2, and the true value was more than 2 ( **Supplementary File**)  Click here for additional data file
Genes (10): TRIM15, ATP1A1, PRKCQ, NEK6, ISG15, ELOVL3, RFC2, PLCL1, NR1H3, TUBB2B
